Gene lists read by software from the paper's tables and supplementary files (Rummagene). Names were converted to human gene symbols, whatever the organism studied; row order is not kept.

Genes (2389): MAF BHLHE41 DAZAP1 MAMLD1 CNP GBE1 SH3BP5 ARHGAP4 RBM24 MMP1 KCNH3 SPRY1 SDK1 TSPAN5 SERPINI1 NUP210 NUDCD1 ADM2 GCH1 KNDC1 RCAN1 CLIC6 DISP2 TCIM YAP1 TTF2 NYAP1 NMT2 PITPNM2 KLK10 FLG RGS17 HRH1 CRLF3 PLEKHG4 KCNJ10 PDLIM1 TRIB2 IL15RA CLEC18A TRIM9 FH CBLC GPR132 TMEM171 HLA-DQA1 BIK TRIM24 RDX RHOU CNTFR CCL2 MAP3K5 PDE4D SNTA1 H1-4 DPP6 KLK14 AJUBA DAAM2 PCYOX1L NPTXR CCL26 DNAJB13 CHODL ACTRT3 AMIGO2 THAP2 CDS1 TF PRSS35 MACROD2 MSC NGEF HMGB2 NECTIN4 MBOAT1 SERTAD2 TRIM67 ARL4D PRDX6 STX3 SLC1A3 BAIAP2L1 TSPAN13 GABBR2 LTBP1 MYOF DERA APOE FAM50B SERPINH1 COL5A1 PJA2 FLRT3 POU2F3 ZNF385B CCDC191 PALMD ANXA2 STAG3 LASP1 MYO19 SSC5D BRINP1 RTN4 PMP22 MTHFD2 GPER1 GDI1 SSBP3 C11orf16 ARID3B SORCS2 PVR DENND6B PELI2 TLR1 GNPDA1 C6orf15 DTNA TP53I11 C1orf54 RPP25L PDLIM2 EBF1 GNG11 DIO2 COL10A1 WSCD1 UBE2C TPI1 RNF181 JDP2 IRAK2 SCG3 EFHD1 SEMA6A WBP1 NDRG4 ZMAT4 STK32A TMEM45A LBR MYO1C KHDRBS3 ELF3 DACT3 FRY AATF SLC4A4 DAB2 SPHK1 CHCHD4 SPTSSB ALOXE3 KALRN SLC15A3 CXXC4 RAB13 LIMS2 EGR2 MYL12B PTPRE SUCLG2 ZEB1 CHAC2 CELF4 MYL12A VAMP5 LRRN4 FIGNL1 SIL1 RGS16 NOVA1 SLCO3A1 PLP2 CATSPERG TMEM40 F3 RRAGB EPHA2 MT1E PEDS1 TMCO4 SEH1L POLR3G ENPP4 FBXO36 SLC20A2 OXSR1 CDK20 TAGLN2 CDSN BOK GJB6 GAA B3GAT1 MYCN GALE SRSF7 CACNB2 CLIP2 EEPD1 GALNT16 AMIGO3 RUFY3 PNP MMP10 XYLT2 LPAR4 ATP6V0A4 LYN ARHGAP18 PCDH1 DIPK1A MICB SEMA6C ANKRD45 MCU CTPS1 GET1 HAP1 DUSP14 ST3GAL1 SIRPA VIPR2 PHGDH SORBS3 AHRR C1QTNF6 PTGDR2 CARS1 KCNIP3 MFAP3L UCN2 HSBP1L1 AOX1 NIBAN1 EDNRB HERC5 EML2 FHL1 PTX3 LOXL4 TCF21 PFKFB4 DENND5B OLR1 AR FMOD RYR3 OPRD1 SHROOM4 EHD2 GREM1 FST EPHA3 SCNN1A SLITRK6 PTH1R TMEM59 LONRF2 NKX2-6 DDR1 MAEL FOXO1 KCNN3 FSTL5 E2F5 HMOX1 PROS1 CDCA7L ESYT3 ECM1 FSTL3 SYDE1 ARHGAP40 IER5L PLCH1 CHRNA3 ORAI2 CFI CALB2 CARNMT1 PSG5 SH3TC2 CCND2 ITGB6 COL1A1 CAPN3 SLC47A1 SMAD7 MOV10L1 ATP10A KCNH2 KCNQ5 CDC42EP4 PDK1 POU3F3 ZNF117 SCNN1G RAB32 PTK2B LAMA2 PCDH7 ID4 SCARB2 PTTG1IP EMB HS3ST3B1 HBEGF POP1 OAS2 C5orf46 SCG2 PCDHGC5 ARHGEF28 IFT81 CFAP300 BICC1 APOA1 SLFN11 METRN GPCPD1 TLN1 MYOZ3 HIVEP3 ABTB3 TRIM16 SSPN DSE RNF125 TMT1A TMX4 CDK18 CXCR4 CFAP119 MOCOS TFAP4 SSTR2 CAPN12 DNAJC6 OPN3 CHAC1 ATP13A2 BTN3A3 SAT1 MMP9 PLK2 CD9 BCO2 SACK1D PAQR6 FGFRL1 SLC7A14 CABCOCO1 MACIR TRPA1 RASSF10 CPPED1 DIRAS3 ATP2B2 FOLR1 MAGEH1 IGSF3 TRAPPC6A GSTM1 TOGARAM2 BEGAIN UBE2J1 SERINC2 CHRNB1 SPATA12 DPY19L1 NLGN3 LY96 DMPK AVPI1 GRIK2 FIBCD1 RBM3 AXL PTPRB MYBPH APC2 MTAP ANXA11 KCNJ2 SYT11 PTMA ZNRF3 TMEM63C TMEM190 GSTM3 EMG1 ZNF610 AKAP19 DYRK2 AURKB NEO1 NKX6-1 SHC1 PHACTR2 LRRTM3 NKAIN4 CUEDC1 BACE1 MGARP SLC9A7 GGH SSR3 SPATA17 CD34 MAOA UBTD2 ACP7 GPM6B CHST7 TMEM237 NECTIN3 GAREM1 CLIC5 SPRED1 IL6R PPP2R2C MYL2 CHMP4C NELL2 NPTX2 FABP7 XXYLT1 MORN4 CDH2 SPRED3 NT5DC1 SHISAL1 GREB1 COL6A2 SH2D4A SKA1 IGF2 DNAH1 SIPA1 GOLM1 TMEFF2 CTSS MAFF RUNX1T1 VCAM1 CGB8 ANK2 RARRES2 NPL TRPM3 ANLN SCARA3 APBB2 NLRP1 SLC43A3 VWA5A PRELP NAGLU COMMD8 GYS1 OSBPL1A CLDN1 C8G F2RL1 SP9 STAMBPL1 DLL3 CIPC SSBP2 CIMIP2A CPEB1 FGFR2 LMF1 ATRNL1 PLXDC1 ACYP2 TUBB6 TENT5B CBX2 MMP2 ADGRL3 CGNL1 GRIP2 RHBDL2 SH2B3 SLC22A5 CAPS2 CATSPERE PKN3 CA12 CXCL8 AP3B2 RRM2 GPM6A SLC2A10 GLIPR1L2 TTYH2 CCDC102B SERTM1 IGSF9 C2orf66 LMTK3 ILDR2 MEGF11 P3H4 FAAH2 ITGB3 PWP2 GPR160 CAMK2A WNT3 SLC9A4 TRPM8 CCNH TTYH1 CAST VCAN TIMP4 PLD1 JAM3 PAQR9 SLC38A5 C1orf226 RTN4RL1 CENPW HLA-DQB1 SRSF5 GRHL3 DSCAML1 COL1A2 CCIN GEM COA7 SERPINB7 COL6A1 TSC22D3 LRRC8C S100A5 SAA1 CHST11 QPRT GADD45G TGFB3 ANO7 OTX1 NR4A3 PROX1 ZCWPW1 MOCS1 UBXN11 CGN HES2 ANKRD1 GSC PSG1 DTX4 CTDSPL IFITM10 ATL2 RNF103 KRT14 ITGB2 ANO9 CARS2 COL13A1 PDGFA INSYN2A CYTH3 FLII ITFG1 SORBS1 S100B MAP3K7CL YPEL2 KCNK6 ZNF560 ACTBL2 CACNG4 PPME1 TNFRSF1B FAM193B NOTCH1 FDXR ZNF792 GTPBP4 RFX3 PHYHIPL TFB1M PDGFB UQCRHL SMOC1 PCDHGC3 SWAP70 GDPD2 DAB1 C5 STOX1 ABHD3 GPR173 MLC1 TFAP2E MTURN ZNF827 FAM229B C11orf87 MTCL3 GLG1 CLVS1 GPR176 COLGALT2 BCL2L11 FZD5 SCN4B EDEM1 CLDN23 C1QTNF1 F8 NEK10 ETV1 MISP GNG2 PLEKHG3 PKP2 GADD45B AGPAT2 NLGN4X PCDHB10 SATB1 SGCB EFCAB7 TRIOBP RGS10 NCMAP C1RL COL11A2 SEC14L2 WHRN WDR43 TTLL12 STXBP2 HEY1 IQSEC1 NUP37 MFNG PCDHB16 COL2A1 GDPD1 ACSS1 KCNE4 MOXD1 SPRY2 ZDHHC1 VEPH1 DISP3 FJX1 PPL CMKLR2 PCTP TNFSF9 WSB1 UBL3 TMBIM1 ID1 ADAM11 PLA2G4C WNK4 FILIP1L SERPINA5 SLC27A3 WNK3 LACTB SKAP2 PSTPIP2 C12orf76 AQP1 CHGB S1PR3 CREB5 VASH1 FLNB STAT3 FNTB SLC35F2 PRXL2C ZNF469 MXD4 ADAMTS15 SCEL BMAL1 BMP2 SPATA13 ATF3 CATSPER1 PGK1 PALLD CELSR2 ALDOA TWIST1 KRT80 KLC3 TTC7A DRAXIN HLA-B LTB4R GOT1 CRMP1 MARCKSL1 FAM131B E2F7 TENM3 SLC39A4 NSUN5 CCND1 SYT5 KRTAP2-3 S100A4 TTC9 CXCL5 ATXN1 TMOD1 THSD4 SCFD2 TAF9 OVGP1 TESC TGM1 CCDC3 PLXND1 IGFBP1 ARID3A PLEKHG1 NETO1 PRCP ASS1 RNASEL ITM2B IGSF11 ENHO PPCS UCK2 RTN1 MOB3B SOX11 SLC1A5 ZBBX RIN2 RND3 CHML DNAAF19 EDN1 ERICH5 MCF2 TBC1D4 RTL3 NIPAL1 EFNB2 VSTM4 CRELD1 ARHGAP33 OLIG2 C6orf52 TGFB2 LEF1 CALM2 CFAP206 LPCAT2 KIAA0513 CPXM1 CPT1A AK2 KIAA2012 CCDC136 CLDN5 FNDC4 CPE MT3 NR4A1 STX1A ETV6 APLN ZNF423 CACNA1A PDXK TRPV1 RPUSD3 RASAL2 FGF13 USP2 GPI MYOM1 SARAF SLC16A12 ZFP2 GSN TMEM200C SMOC2 RND2 CADPS CXCL12 PPP1R14A HHAT NDRG1 OSMR GPR158 SFXN5 MCHR1 GRIA4 PGAP1 ATAT1 MATN3 HHEX PPFIA4 ESPN ZFAND1 PPIL6 MEGF9 GPNMB AMOTL2 DIAPH3 DNAH9 GASK1B NHSL2 FAM43A CLRN1 CALHM5 HEG1 KLHDC1 GNAZ ACSS3 CCDC154 IFI6 TBC1D10C EVI2A CRNN MAPRE3 IQUB TRIB3 L1CAM LIPH PCDHGB2 ARHGAP23 ARMH4 LRRFIP2 CAVIN2 ASNS MMP11 DNM1 TRIB1 CA2 PDZD2 CYP2S1 CDCA2 LGI2 HERC6 C1orf115 TIMM17A SLC27A1 A4GALT TSPAN6 CIMIP5 PLEKHG7 PTPRZ1 MMP12 NAT16 DOCK9 NFAM1 RIT1 IMPDH1 ARHGAP42 IRF9 PERP DENND2A CD180 THOC5 NTN4 INPP4B AURKA FN1 SPOCK2 THBS1 IGFBP4 TSPAN7 SEMA3D UAP1L1 HIBADH ZDHHC22 ACTN1 TRAF1 NAGS GPR35 CREM CCDC59 NID2 CAMK1D SIAE GAPDH ADAMTS9 PADI1 LPL DKK1 ANKRD24 RPE65 UBE2QL1 NAP1L3 SAMD15 VGLL4 FAM181B NR2F2 ZDHHC14 DDO GALNT10 CORO1C TSPAN3 PPP1R1C CYRIA IL1RAP ARPC1B P2RY1 HLA-DRB5 ENO1 ASTN1 FCMR SNED1 SPRYD7 LLGL2 PMP2 OSTF1 TET1 HSD17B14 SCAMP5 RGS8 HLA-DMA TGM2 SLX9 OSBPL3 BRINP2 UNC80 LAPTM5 ABCA2 RUMY2 RNF141 LCN2 CDCP1 ANKRD13A SP8 TMEM179 COL14A1 MNX1 ATOSA IFNAR1 PRKCB PODXL2 PLEKHA6 DUSP10 LGMN PTPRQ ADAMTS3 HOMER2 TMEM132E KIAA0319 CCDC86 COL9A2 RPS6KA5 PRKCH ADAM15 COL15A1 G6PD ESYT1 ADGRB1 TRIM14 KIF21B FRMPD3 CDH13 TENM2 SLC35F1 SYN2 ETS2 TNR SYBU TMEM231 RBMS3 PIK3IP1 SLC7A5 MAN1C1 LPCAT4 HLA-DPA1 STK38L SEZ6L KCNAB2 CBR3 GOLM2 TNFRSF9 CTF1 PLAT KCNG1 RIPOR3 FUT1 SAXO4 FABP5 PTPRD FGFBP2 ST8SIA1 ATP9A PFKP MEX3A GAP43 DOP1B STON1 MT1B GLT8D2 SLC25A30 RCSD1 ADAMTS1 NEBL SLC35F3 FMNL2 DCN CSMD1 PCDHGA2 WWC1 CHPF MAB21L2 GIT2 PROSER2 RNF182 IGFBPL1 WNT16 NTN3 MSI2 IFIT1 NDFIP1 ACOT7 LRRN4CL PCDHA11 PEAK3 CA14 MACF1 SULF2 PCK2 CTNNA2 DYSF EFHC1 LRRC2 CNTN1 ARHGAP6 SNCAIP TMEM184A LMO7 NPAS3 WDR17 CADM2 ALPP NDRG2 CTH LGR4 SPP1 ADSS1 IQANK1 SLC4A11 ALDOC CPM MET NBEA LDLRAD3 CTSF SLC25A34 LY6K TNFSF18 TYRO3 ACADSB RYR2 AMZ1 MAP3K9 IL32 BTN3A2 DENND2C ADAMTS14 GJB4 DISP1 EIF2AK4 MMP15 PIF1 ROBO1 ANXA3 UBE2G2 MEF2A RPIA FOSB PLP1 NACC2 RBP1 SALL1 CYYR1 IRF2BPL CCT6B BICD1 SNX30 S100A10 SCRG1 TTLL9 CRABP1 ARHGEF40 LRP1B PBXIP1 PCDHGA6 DCLK2 REP15 HLA-G ATOH8 PCDHB15 ALDH1B1 CD40 SRGAP1 CCDC80 UST FGD4 NCKAP5 ADAMTSL1 ITGA7 GJB3 PYGL CSGALNACT1 KLHL24 LGI3 TMEM132B MICAL2 FDPS ODAPH TUBB4B STEAP3 MOCS2 TNXB NANS CLTB KRT17 DIP2C BNC1 DHRS3 ARSL GAS1 CSRP2 NIM1K RPL22L1 ARHGEF26 FOXE1 SYNDIG1 NPM1 CYB5A AGT CACNG7 CAPS NOX4 NWD1 PLPP2 RAVER2 RGS20 CCDC30 UXS1 PLPPR5 GNG7 LIPG KRT18 SLC4A8 LHX9 SLC2A3 PCDHB2 ANKRD39 MAPK8IP1 H1-0 SP6 LRIG3 ADGRA1 GLDC FIBIN RAB15 HLA-A CACNA1H GLS2 RGS9 SLC1A2 FAM168A B3GALT1 EPHB6 BMF SCUBE2 SEMA6D IZUMO4 GPC2 HTR1D RAG1 NOD1 RGS6 HES4 FBLN5 ATP6V1G2 IGDCC3 TYRP1 FCHO1 PSG9 TPP1 NMNAT2 CHRNA9 MCTP2 TPCN2 PIM1 PRKAA1 ADGRG1 KMO FER1L6 ST6GALNAC4 COL5A2 ADAM22 HK2 SQOR DNAI4 CD74 DOCK6 SLC6A16 PCDHB7 SNAI1 PCDHB5 HMMR FREM2 GLB1L B2M OLFM2 SMYD3 NEK7 ADRB2 DHX40 ARMH1 SYNM MYH7 BMX SOAT1 SULT1C4 RASSF3 HEPACAM TFPI2 HKDC1 TSPAN4 SLC25A24 RHBDL3 ABHD2 C1S PCSK1 NKX6-2 RGR RPS6KA4 CST6 ENKUR CTNND2 LRRC73 SHPK MLPH IGFBP5 SCN3B MSLN ENO2 QKI AKIRIN2 RARG SYDE2 ROBO2 PBX1 MYEOV HAS3 WEE1 UAP1 EDN2 LSAMP SENP7 ITIH3 PDE2A JCAD POU6F1 CAMSAP3 TTC28 PRKCA TMEM8B SMTN SLC6A6 JUN ZNF600 SCML1 MSRB3 ARHGDIG ENDOV FRMD6 TLCD4 CUX1 IQCE CDKN3 ZDHHC15 SEMG1 RIMBP2 PCDHB14 CASP4 NFASC GRB10 CHST2 AGPAT5 USP25 TTYH3 CSF2 ADCY8 DACT1 ALX4 CD276 UBE2S TRIP10 SMOX LHX4 SERPINA3 KIF21A HLA-DRA TLR7 ADAM19 DSG2 PRXL2A CPNE4 UBD FOSL2 PAG1 AK5 SAMD8 TMT1B SDHB ALPL PILRA SLC50A1 MAMDC2 ARRDC4 ASPH RASSF7 DENND2D TXNRD1 DNAH11 TKTL1 BAMBI CAP1 LAMP2 HGFAC RPS6KA1 DEPDC1 SYNJ2 SPATA6 PTGR2 MYO16 TNNT1 LMCD1 PRICKLE1 ALK TET3 BNIP3 RAI14 COBLL1 PCDHGC4 ADAMTSL4 PSORS1C2 KLHL30 RSPH4A ZNF862 CCDC68 OLFML2B STPG1 ITGB8 CCNDBP1 OAS1 TSHZ2 NHERF2 PDCD2L LYPD6B GPR39 SACK1H GFPT2 DOK3 KCNS1 IL4I1 AK4 UNC5A NEB SFRP1 FNIP2 EPCIP NPPB LRRC8D TMEM198 PRR5 CTSV ENC1 C3AR1 PSORS1C1 FZD7 CXXC5 RAB36 SLC35D2 SLC25A21 HSPA6 TNNT2 PLK1 MAOB KIRREL3 ZNF488 HBP1 CRPPA VGLL3 KIAA0040 RPS6KL1 LAMP5 ISL2 HLA-F WFIKKN1 CDC42BPG DNAJB4 RINL TMEM232 IFT140 TPM1 DRC9 SOX4 TXNDC16 TXLNG NABP1 NR3C2 STC2 HLA-DOA SLC43A2 ARHGEF6 CLSTN2 LPIN3 SYNPO PLAU GPR137C MEGF6 ACOT4 KAZN WFS1 NKAIN3 MSI1 ERO1A SLIT1 CXCL6 GDF6 LYAR UGT8 ANXA13 HPRT1 EIF4EBP1 CNIH3 SYTL5 CHST8 HDC BACH2 EYA4 DYNLT2B PHLDB2 DIRAS2 BMERB1 LYPD1 CASS4 CLMN CRACD PGM1 PPP1CB STRIP2 DDX47 MST1 TIGD7 TAX1BP3 SDK2 CPA4 SEL1L3 TMTC2 SOX2 PRSS22 SLC9A3 PPP2R5A HLA-DRB1 TK1 ZMIZ1 PEAR1 FMN1 TSPAN11 FGF1 PDGFC ETS1 CALCRL GAS6 ENDOD1 NELL1 NAT10 CCDC85C IGFBP6 TMEM87B ADGRG6 SRGAP3 GAB1 TES LRRC4C CPED1 PCDH9 ZIC1 SCUBE3 SLC22A23 SORL1 TUFT1 FXYD6 CORO2B RAB11FIP1 LRRN3 DAP SEC61A2 HEYL GRAMD2A MAP3K4 MEAK7 BST2 MITF TACR2 FBXO32 IGFBP7 PRICKLE2 AFF2 TMEM150A RNF128 CPA5 RASL11B GRIN2D CLDN7 HIF1A SEMA7A EPB41L2 USP54 LRRTM2 HFE RRAD NEXN AGPAT4 MLLT11 KCND3 IRF5 CHADL MYO15B GPRC5A C8orf58 LRRFIP1 COL4A2 SDC3 TMEM35A FOXJ1 CHCHD10 MYRF HCN4 MBNL1 IRX5 KRT8 C6orf141 TCTN2 PLD3 SLC12A8 ZMYND15 KRT81 LRP1 PCDHB12 RAB39B LDHA ZNF703 AKIP1 VGF STOML3 AFAP1L1 SNN ANTXR1 LARGE1 TANGO6 PSAT1 TRNP1 TTLL3 KCNJ6 TENT5A EFR3B KRT4 RGMA CUBN PTGES IGF1R PCDHB6 SERPINF1 KIAA1549L CHI3L2 SHD GPSM3 SLC16A3 TSPYL5 HSPA12A OSR2 COL4A1 P2RX6 TAFA2 DNAAF8 FAM234A PPP2R1B VSTM2L MKRN3 NGF CDKL5 GRIA1 TCHH TMEM59L TRO TTLL1 ACHE FBXO27 GJA1 AFF3 CD55 DIMT1 NECTIN2 SEMA3E GRIN1 USP45 COL9A3 NOL6 ICOSLG ANKRD27 CHST6 AKAP6 PLEKHN1 PAPPA GDF15 SLC1A7 SRPK1 CST7 PLB1 KCTD4 JAG1 COL5A3 CLDN6 FAM110A SESN3 EML6 GATM HTR2A NOS1AP LRRC66 HLA-DPB1 MMD STYK1 TACR1 PCDH20 H2AC6 SOX6 RASL12 RASL10A KCNJ9 POU3F2 PGF RNF207 GAREM2 TCP10L FAM117A PTGDS PSAP LMLN C14orf132 P2RX7 PCDH19 RAB3B SNAPC1 LRRC49 TMC7 MAGI2 GATA6 TRIM47 NCAN MAML3 RP2 NNMT MTTP SPARCL1 UNC13A RAB27B DCHS1 CLU MAGI1 TMEM65 ASPM MPP3 PCDHB3 CCL11 EDIL3 DGKI SAMD9L EIF2AK3 CAPRIN2 SEMA5A GSDMD AMACR PXYLP1 PTPRR ULBP1 RDH10 GGT1 KCNC4 KLHL7 IDH3A ADGRV1 FLRT1 FBXO16 COL22A1 THRA CHRM3 CDK5R1 CLDN11 PODXL AP1M2 B4GALNT3 KIDINS220 PLPP3 STOX2 INKA2 DCLK1 SNTG1 IL1R1 KLHDC8A PITPNM3 ADPRH ISLR2 CITED2 DIP2B ICAM1 KIT GLCCI1 MATN2 TEK TTC3 PCDHB9 WNT5B VAV3 PHEX SYT6 GJB2 PDE3B STXBP6 KCNJ4 EIF6 SCD CEBPD C6orf132 ADORA1 LATS2 SYNE1 SYNGR2 ENG SLC38A3 NUDT18 S100A2 FAIM2 PDE6G DOCK10 PDGFD PLEKHH2 SLC22A17 TRIM38 PRRX1 CTIF COMP SMURF2 TMEM178A STK36 DRD2 SEMA5B SYT12 GNL3 PREX2 PCDHA3 SLC15A2 FBXW10B RAMP1 RBP7 ADGRE5 PPP1R3F SMPDL3B NOM1 WLS ASPHD2 RFTN2 GAS2 EPHB3 OAF MRS2 RNF144B SYNE3 STAC2 INSYN1 CELSR3 PKIA ST3GAL5 GCHFR SGMS2 RPH3AL PLEKHB1 FAM135B TNNC1 SLC2A12 SYNPO2L NRCAM ADI1 SUSD2 C1R ZNF804A TBC1D2 PGM5 REXO2 EEF2K EFCAB6 ADORA2B PER3 RFTN1 SGPP1 ITPKB GALNT18 FAXDC2 SHISA4 GRK3 AIG1 KISS1 PBX3 TSC22D1 FAM222A SDC1 ADAMTSL5 SPAG1 ERCC2 CCDC121 PLS1 MRPL33 BCL2L1 FSTL1 RGCC CLEC18B CEP55 CTSO VSIR CALHM4 TSPAN2 NME5 SCD5 COL12A1 KATNAL2 ZNF185 GRPEL1 ABLIM2 LRRC23 CSMD2 APLP1 SHQ1 ABRACL TTC23L GBP2 CFAP44 SHC4 CHRNA1 DUSP6 SPPL2B RPRM SLC7A11 ATG7 RDH13 MYO10 ATF7IP2 CCNA1 MAPKAPK3 UBAP1 IMPG2 RFPL3 DERL3 FRZB CABYR FHOD1 SEZ6 PCDH18 MPC1 TRAP1 FAM110B EIF1B ZBTB46 NTN1 ADAMTS6 RBM20 EVA1A NRIP3 ADAMTS4 ITPR3 NDUFA12 RABL2A CXCL14 TNFRSF19 LRRC37A3 HES6 RHOBTB3 ADAMTS13 ACTR3B FOXD1 ACTN4 NTM MYADM UGCG TTC21A CNPY4 PDP1 GDF11 FADS3 SLC25A3 WWTR1 MAP2K3 PDZD4 DMKN LIMS1 HTRA3 ITGA10 RNF168 CX3CL1 TROAP CUL4B HOPX STK32B PPFIBP1 SPINT2 DCC PLLP FXYD5 SPARC GSTA4 PPM1L CCDC28B RAPGEF3 DNER MED12L C2orf81 FAM216A CALB1 MORN1 ANKRD33B ABAT GPR137B DMBT1 SOX21 BSN POMT2 CADM4 DGKA DLG3 FGF2 MMP8 MAPK10 HCFC1R1 AIF1L DENND3 CNTNAP1 APLP2 FAM184B HDHD3 NREP HTRA1 IQGAP3 CCN1 PLCB4 NCALD GDNF CRYBB1 BEX1 TMEM86A HDDC3 IFT88 MYBL1 MDGA1 CAV1 IL23A CHST3 LDLRAD4 ALCAM MAFK KSR1 NIPAL3 KIF1C SLC18A1 ARNT2 KIAA1549 NHSL1 SLC26A6 MYC GSTM4 RRS1 CDON GALNT3 RIPPLY1 PDE4B PTPRN C1QL1 EXPH5 TUBB ID3 IFRD2 ARL4C RALGPS2 UCHL3 EHD4 TSNAXIP1 TACSTD2 VANGL2 IRGQ PADI2 KIF23 PTBP3 KLF8 DEPP1 PRMT2IP ELAPOR1 MFSD6 ACSBG1 PLEKHA4 ZHX2 DNAL1 CACFD1 PCSK1N PKNOX2 PLTP ACSL4 TEC TCTN1 PCDHGA1 ADGRB3 EFHD2 PRUNE2 DNHD1 ABCA5 ECT2 LYPD3 LYST HAS2 HIVEP2 DUSP9 ST6GALNAC3 AHNAK LHFPL6 P2RX5 TYMP SPSB4 COL8A1 NPW ATP8B1 PRICKLE3 CNN1 TXK PALM2AKAP2 HES5 SCN3A TCP11L1 ARRDC3 NAV1 SH2D3A DNAH7 PIK3R3 BYSL HR SASH1 LOC728392 TNFRSF21 PRKCD PCYT1B LMBRD1 TMEM255B SLITRK5 ADAMTS7 IFIH1 BDH2 SLC35G6 SGK1 SCIN KIF5A MBP SYT17 FGFBP1 PRDM12 FSCN2 CD2AP KCNIP4 STX11 CORO2A MANSC1 MT1H SERPINB9 JADE2 LRRIQ1 BEAN1 PLXNA4 GABRG3 RSAD2 IGFALS FPGS TCF12 NRG1 SH3PXD2B ULK1 PRKN KCNU1 IQCK SFN KLHL4 SHROOM1 PICK1 OLIG1 CFAP43 SIDT2 HUNK CSMD3 RFFL C12orf75 ABCD2 TRH LTBP2 PREX1 PVRIG TRIM58 CRTC1 TMEM132A MREG RAB11FIP4 LPAR6 SETBP1 NES ZFP36 ERV3-1 ASPRV1 NCAM2 CAMK2N2 BMP7 GFAP LRRC4 ZNF699 FAT4 ST8SIA5 NUDT15 RUBCNL ADAMTS16 CBFA2T3 PCDHGA4 DRAM1 TOR4A CCDC74B BCAM STK3 NCAM1 MEIG1 DHH CHI3L1 DPF3 SEMA3F SLC6A20 BAALC MEIS1 NEUROD1 PROM1 NMU ASIC3 RHBDD2 EFNA5 SIGLEC1 TNKS MAP2 IL7R SMN1 GABRB3 SCN1A FGF12 GBP4 HLF RUSC2 SUMO3 ZNF229 VASH2 PIK3AP1 B4GAT1 CRB2 JPH2 GALNT17 STMN4 PLCB1 NAMPT DEPDC7 DPP10 SLC27A2 ASCL1 EPS8L2 SERTAD4 SRPX2 GLIPR2 LMNTD1 CD177 OCA2 LYPD6 PSG4 FTSJ1 PTN BOC ITGAV JAM2 MFAP5 CSPG5 IFI44 CTXND1 ZNF385D LRP4 SOX13 C1QBP MYH15 PAWR NPAS1 CDC20 GRAMD1C IL17RA FAT2 LUM CD22 NOCT PPP1R3G ICA1L GPRC5B FAAH MC1R NAB2 SOCS6 MTMR11 SLC25A32 CCDC9B BZW2 GRIK4 RMND5A EGR1 CANX IFITM1 SPNS2 APCDD1L RASD1 LIMD1 AMMECR1 IFI44L KIF13B BBS1 CNNM2 H1-5 SHKBP1 FECH PCDHA8 DNALI1 ALS2CL IGSF10 SCHIP1 ERFE RANBP3L FNDC5 KCNF1 VTCN1 MAP6 ELL2 ZNF106 GPR155 EFS CRLF1 RAET1L SLCO1C1 KLF5 TMEM178B DNAI3 CBS NEFH ITK IRS1 CSF2RB CITED1 DIPK1C PTCH2 FGFBP3 SCN8A SCN5A NQO1 TSPAN12 TXNRD2 C11orf96 SH3RF2 TAS1R3 ANGPTL4 PGPEP1 EMID1 GTF2F2 PMEPA1 FANK1 HLA-C FRMD5 MGLL TBL1X HEY2 CLEC18C S100A3 ISLR SPINT1 LRRC4B PAPSS2 YDJC STARD9 LAT2 CNR1 SEMA3B SLC52A1 SBK1 RND1 MMP7 TXLNB FOXS1 PCDHGA10 MUC16 RNF180 IRF1 PERM1 GALNT8 SOX8 CPA6 PTPRS BBOX1 BCHE ZNF713 PLAUR PDK2 SHC3 MTUS1 MYL9 DTX2 CNIH2 LMO2 VASP RFLNB FGD5 MYO5B RNF13 NLRP10 BDNF CLDN2 HLA-DMB HECW2 IGFL2 SAMD14 SPOCK1 MX1 FMNL1 TSTD2 PIGW FYCO1 SMARCD2 DOCK8 NEURL3 NKAIN1 ARHGAP29 H2BC21 LRRC27 CDC42EP2 MMP16 FAM171A2 PKP4 STXBP5L BRME1 TEAD4 ADGRL2 GATA3 CRABP2 FAM227A HRNR ADAMTS18 RADX RAB31 FHIP1A KIF20A IQGAP2
Column: supp_gad.349876.122_Supplementary_Table_S2.xlsx-MOESM_3_Supplementary_Table_S2-Suppl_Table_S2_-_DEGs_U5_human_neural_stem_cells_expressing_S127_397A-YAP1_versus_GFP
Caption: Supplemental Material

Paper: PMC9480855
